Paper: PMC10831330
Source: Rummagene, which extracts columns of genes from supplementary tables. Genes are given as human symbols even where the study used another organism, and not in the table's order.

Column: 498.nxml-Table_1-FD_cohort_plus_MRD_cohort_placebo_arm
Genes (12): POT1, BRAF, MYD88, RPS15, FBXW7, BIRC3, XPO1, EZH2, NOTCH1, CHD2, ATM, SF3B1
